Paper: PMC11077784 (part 1 of 2)
Source: Rummagene, which extracts columns of genes from supplementary tables. Genes are given as human symbols even where the study used another organism, and not in the table's order.

Column: 12943_2024_1984_MOESM3_ESM.xlsx-Supp_tab_5_DEGs_CTC_vs_HPC-Supplementary_Table_5_DEGs_CTCs_vs_HPCs
Genes (1086): AATF ABRACL ACADVL ACAP1 ACP1 ACTG1 ACTN4 ACTR2 ADH5 ADIRF ADISSP ADRM1 AHCY AHSA1 AHSP AIF1 AKAP12 AKAP9 AKR1B1 AKR1B10 AKR1C1 AKR1C2 AKR1C3 ALDH1A1 ALDH3A1 ALOX5AP AMD1 ANAPC11 ANAPC16 ANKRD11 ANKRD12 ANKRD28 ANKRD36C ANLN ANXA1 ANXA2 ANXA5 AP1S1 AP2M1 AP2S1 APLP2 APOBEC3C APOC1 APP APRT AREG ARF1 ARF4 ARGLU1 ARHGDIA ARHGDIB ARID1B ARL2 ARL6IP1 ARL6IP4 ARMH1 ARPC1A ARPC1B ARPC2 ARPC5L ASPH ATAD2 ATOX1 ATP1B1 ATP1B3 ATP5F1B ATP5F1D ATP5F1E ATP5MC1 ATP5MC2 ATP5MC3 ATP5MF ATP5MJ ATP5MK ATP5PD ATP5PF ATP6V0B ATP6V0E1 ATP6V1D ATP6V1F ATRX AUP1 AURKA AURKAIP1 AZU1 B2M BANF1 BASP1 BAX BBLN BCAP31 BEX3 BIRC5 BLVRB BNIP3 BOD1L1 BPI BRI3 BRK1 BSG BST2 BUB3 BUD31 BZW1 BZW2 C19orf33 C19orf53 C1QBP C1orf56 CACYBP CALM1 CALM2 CALM3 CALU CANX CAPN2 CARHSP1 CASP3 CAST CAT CAV1 CAVIN1 CBR1 CBX1 CCDC124 CCDC47 CCDC85B CCDC88A CCNB1 CCND1 CCNDBP1 CCNL1 CCT2 CCT3 CCT4 CCT5 CCT6A CCT7 CCT8 CD151 CD164 CD24 CD37 CD44 CD46 CD63 CD74 CD81 CD82 CD9 CD99 CDC20 CDC37 CDK4 CDK6 CDKN3 CDV3 CELF2 CENPF CENPX CFL1 CFLAR CHCHD10 CHCHD2 CHD9 CHLSN CHMP2A CIAO2B CIB1 CKB CKS1B CKS2 CLDN7 CLEC11A CLIC1 CLTA CLTB CLTC CLU CMTM6 CNIH4 CNRIP1 COA3 COA4 COMMD4 COMT COPE COPRS COPS6 COPS9 COPZ1 CORO1A COTL1 COX4I1 COX5A COX5B COX6A1 COX6B1 COX6C COX7A2 COX7B COX7C COX8A COXFA4 CPNE1 CSF3R CSNK1A1 CSNK2B CST3 CST7 CSTB CTNNA1 CTNNBL1 CTSA CTSC CTSD CTSG CTSW CTSZ CTTN CXCL1 CYBA CYC1 CYCS CYTL1 DAD1 DAZAP2 DBI DCAF13 DCBLD2 DCTN3 DCTPP1 DCXR DDT DDX17 DDX39A DEFA3 DEFA4 DENND10 DGUOK DHX9 DMKN DNAJA1 DNAJC21 DRAP1 DSP DST DSTN DTYMK DUT DYNC1H1 DYNC2I2 DYNLL1 DYNLRB1 DYNLT1 EBNA1BP2 EBP ECHS1 EDF1 EEF1A1 EEF1B2 EEF1D EFHD2 EI24 EIF1 EIF1AY EIF2AK1 EIF2AK2 EIF2S1 EIF2S2 EIF3B EIF3E EIF3G EIF3H EIF3K EIF3L EIF4A1 EIF4B EIF4EBP1 EIF4G1 EIF4G2 EIF4H EIF5 EIF5A EIF6 ELANE ELF1 ELOB ELOC EMC6 EMG1 ENAH ENO1 ENY2 EPCAM EPHX1 EPRS1 ERGIC3 ERH ETF1 ETFB ETV6 EZR FABP5 FAM133B FAM162A FAM174C FAM50A FBLN1 FBXO7 FCER1A FDPS FIBP FIS1 FKBP1A FKBP2 FKBP3 FKBP4 FLNA FN1 FOXP1 FRG1 FSCN1 FTH1 FTL FUS FXYD3 FXYD5 G3BP1 G3BP2 G6PD GADD45GIP1 GAPDH GATA2 GCA GCSH GHITM GLRX3 GLUL GMFG GMPS GNAQ GNAS GPI GPX2 GPX4 GRB2 GRHPR GRK2 GSPT1 GSTO1 GSTP1 GTF2A2 GUK1 GUSB GYPC H1-10 H1-2 H1-3 H1-4 H2AJ H2AZ1 H2AZ2 H4C3 HACD3 HAX1 HBA1 HBA2 HBB HBD HBG2 HDC HDGF HDLBP HEBP2 HERC2 HIF1A HINT1 HLA-A HLA-DPA1 HLA-DPB1 HLA-DRA HLA-DRB1 HLA-E HM13 HMGA1 HMGB1 HMGB2 HMGB3 HNRNPA1 HNRNPA1L3 HNRNPAB HNRNPC HNRNPH1 HRAS HSBP1 HSD17B10 HSD17B11 HSP90AA1 HSP90AB1 HSP90B1 HSPA4 HSPA5 HSPA8 HSPA9 HSPB1 HSPD1 HSPE1 HSPH1 ICAM3 ID1 ID3 IDH2 IER2 IER3 IFI27 IFITM2 IFITM3 IGFBP3 IGFBP4 IGFBP6 IGFBP7 IGLL1 IKZF1 ILF2 IMMT IMP3 IMPDH2 IQGAP2 IRF2BP2 ISG15 ITGA4 ITGA6 ITGB1 ITM2A ITM2B ITPR2 JPT1 JTB JUND KANSL1 KDELR1 KDELR2 KIF5B KLF1 KLF6 KMT2E KPNA2 KPNB1 KRT10 KRT17 KRT18 KRT19 KRT5 KRT6A KRT7 KRT8 KRT81 KRTCAP2 KTN1 LAMC2 LAMTOR1 LAMTOR2 LAMTOR4 LAMTOR5 LAPTM4B LAPTM5 LCN2 LCP1 LDHA LDHB LEPROT LGALS1 LGALS3 LGALS3BP LIMA1 LIMD2 LITAF LMAN1 LMAN2 LMNA LMO2 LMO4 LRPAP1 LRRC59 LRRC75A LSM3 LSM4 LSM5 LSP1 LST1 LTF LUC7L3 LY6E LY6K LYL1 LYZ MACF1 MACROH2A1 MAL2 MAP1B MAP2K2 MAP4 MARCKS MBNL1 MCM7 MCTS1 MDH2 MDK MDM4 MEA1 MESD METAP2 METRN METTL26 MGST1 MGST2 MGST3 MICOS10 MICOS13 MIEN1 MIF MIS18BP1 MKI67 MKRN1 MLEC MLF2 MNDA MORF4L2 MPHOSPH8 MPO MPP1 MPST MRPL11 MRPL12 MRPL13 MRPL14 MRPL15 MRPL18 MRPL20 MRPL21 MRPL27 MRPL28 MRPL3 MRPL36 MRPL4 MRPL41 MRPL43 MRPL51 MRPL52 MRPL54 MRPS12 MRPS15 MRPS16 MRPS18B MRPS21 MRPS23 MRPS26 MRPS34 MRPS5 MRPS7 MT-CO1 MT-CO2 MT-CO3 MT-CYB MT-ND2 MT-ND3 MT-ND4 MT-ND4L MT-ND6 MT1E MT2A MTCH1 MTCH2 MTDH MTPN MYB MYBL2 MYC MYCBP2 MYDGF MYL12B MYL6 MYO1B MYOF MZT2A MZT2B N4BP2L2 NAA10 NAA20 NAMPT NAXE NCF4 NCOR1 NDUFA1 NDUFA11 NDUFA12 NDUFA6 NDUFA8 NDUFAB1 NDUFAF8 NDUFB10 NDUFB11 NDUFB2 NDUFB4 NDUFB7 NDUFB8 NDUFB9 NDUFC1 NDUFC2 NDUFS2 NDUFS3 NDUFS5 NDUFS6 NDUFS7 NDUFS8 NDUFV1 NDUFV2 NEDD8 NENF NFE2 NFKBIA NHP2 NICOL1 NKG7 NKTR NME1 NMI NOLC1 NONO NOP10 NOP53 NOP56 NOSIP NPC2 NQO1 NSD3 NTMT1 NUCB2 NUCLEOLIN NUDC NUDT5 NUSAP1 OCIAD2 OLA1 ORAI2 P4HB PA2G4 PABPN1 PAFAH1B3 PAICS PARK7 PCBD1 PCM1 PDAP1 PDCD4 PDCD5 PDCD6 PDHA1 PDIA3 PDIA6 PDLIM1 PDXK PDZD8 PERP PFDN2 PFKP PFN1 PFN2 PGAM1 PGK1 PGP PGRMC1 PHB1 PHB2 PHF14 PHKG1 PHLDA1 PHLDA2 PHPT1 PIN1 PIP4K2A PKM PLAC8 PLP2 PMEPA1 PNISR PNN PNRC1 POLD2 POLE4 POLR2E POLR2F POLR2G POLR2H POLR2I POLR2J POLR2K POLR2L POMP POP7 PPA1 PPDPF PPIA PPIB PPM1G PPP1CA PPP1R12A PPP1R14B PRDX1 PRDX2 PRDX3 PRDX4 PRDX5 PRDX6 PRELID1 PRKDC PRMT1 PRP4K PRSS23 PRSS57 PRTN3 PSAP PSMA2 PSMA3 PSMA4 PSMA5 PSMA7 PSMB1 PSMB2 PSMB3 PSMB5 PSMB6 PSMB7 PSMB9 PSMC1 PSMC3 PSMC4 PSMC5 PSMD1 PSMD11 PSMD12 PSMD13 PSMD14 PSMD2 PSMD4 PSMD7 PSMD8 PSME2 PTEN PTGES3 PTGR1 PTMS PTP4A2 PTPRC PTTG1 PTTG1IP PUF60 PYCARD RAB10 RAB13 RAB2A RAB34 RAB5C RAB5IF RABAC1 RABL6 RAC1 RAC2 RAD21 RALY RAN RANBP1 RBBP4 RBCK1 RBM6 RBM8A RBP1 RDX REEP5 RER1 RETN RHEB RHOBTB3 RHOC RHOD RHOG RNASEH2B RNF130 RNF181 RNF24 RNF7 RNH1 ROCK1 ROMO1 RPA3 RPL10A RPL11 RPL12 RPL13A RPL14 RPL17 RPL21 RPL22 RPL22L1 RPL23 RPL23A RPL24 RPL26 RPL27A RPL3 RPL31 RPL34 RPL35 RPL36A RPL36AL RPL37 RPL37A RPL38 RPL39 RPL5 RPL6 RPL7 RPL8 RPL9 RPLP0 RPLP1 RPLP2 RPN2 RPS10 RPS11 RPS12 RPS17 RPS18 RPS19 RPS19BP1 RPS2 RPS20 RPS21 RPS23 RPS24 RPS25 RPS26 RPS27 RPS27L RPS28 RPS29 RPS3 RPS3A RPS4Y1 RPS6 RPS7 RPS8 RRM2 RSL1D1 RSL24D1 RSRC2 RSRP1 RTF2 RTN4 RTRAF RUVBL1 S100A10 S100A11 S100A13 S100A16 S100A2 S100A4 S100A6 S100A8 S100A9 SAA1 SAP18 SARAF SCAND1 SDF2L1 SEC11A SEC61B SEC61G SELENOH SELENOW SEM1 SEPTIN6 SEPTIN7 SERBP1 SERPINB1 SF3B1 SF3B2 SF3B6 SFN SH3BGRL SIVA1 SKP1 SLC25A3 SLC25A37 SLC25A39 SLC25A5 SLC25A6 SLC38A2 SLC39A3 SLC3A2 SLC40A1 SLC7A5 SLIRP SLPI SMARCA2 SMARCA5 SMC1A SMC3 SMC4 SMS SNCA SNF8 SNRPA1 SNRPB SNRPD1 SNRPD2 SNRPD3 SNRPE SNRPG SNU13 SNX6 SOD1 SON SOX4 SPATS2L SPCS2 SPINT2 SPN SPTBN1 SQSTM1 SRGN SRI SRM SRP14 SRSF5 SRSF9 SSBP1 SSNA1 SSR3 SSR4 SSRP1 SSU72 STAU1 STIP1 STK4 STOML2 STRAP STUB1 SUCLG1 SUMF2 SUMO1 SUMO2 SUPT16H SVIP SYF2 SYNC SYNE2 TAF10 TAF15 TAF1D TAGLN2 TAOK3 TARS1 TAX1BP1 TBCB TCEA1 TCF25 TCP1 TECR TENT5A TFDP2 TFRC TGFBI TIMM13 TIMM8B TIMP1 TKT TLE5 TM4SF1 TM7SF3 TMBIM4 TMBIM6 TMCO1 TMED10 TMED3 TMED9 TMEM141 TMEM147 TMEM14B TMEM160 TMEM167A TMEM258 TMOD3 TMPO TMSB10 TMSB4X TNFRSF12A TNRC6B TOMM22 TOMM40 TOMM7 TOP2A TPI1 TPM1 TPM2 TPM3 TPM4 TPR TPX2 TRA2A TRA2B TRAM1 TRAPPC1 TRAPPC2L TRIR TRMT112 TSC22D1 TUBA1A TUBA1B TUBA1C TUBA4A TUBB TUBB4B TUBG1 TUFM TXN TXN2 TXNDC17 TXNIP TXNL4A TXNRD1 UBC UBE2C UBE2D2 UBE2I UBE2L3 UBE2M UBE2S UBE2T UBE2V2 UBL5 UCHL1 UFD1 UPF2 UPP1 UQCC2 UQCC3 UQCR10 UQCR11 UQCRC1 UQCRFS1 UQCRH UQCRQ UROD USP15 VAMP8 VCP VDAC1 VDAC2 VIM VKORC1 VPS28 VPS29 VTI1B WFDC2 WSB1 XPO1 XRCC5 XRCC6 XRN2 YBX1 YBX3 YIF1A YWHAB YWHAE YWHAH YWHAQ YWHAZ ZEB2 ZFP36L2 ZMYND8 ZNF22 ZNF706 ZNRD2 ZRANB2

Column: 12943_2024_1984_MOESM3_ESM.xlsx-Supp_tab_6_DEGs_Plt_vs_HPC-Supplementary_Table_6_DEGs_of_cluster_8_megakaryocytes_vs_hematopoietic_cell_cluster
Genes (1914): ABCC3 ABCC4 ABHD17A ABI1 ABI2 ABLIM3 ABRACL ABTB1 ACADVL ACAP1 ACER3 ACOT7 ACP1 ACRBP ACTB ACTG1 ACTN1 ACTN4 ACTR10 ACTR2 ACTR3 ADAM10 ADD1 ADD3 ADH5 ADI1 ADIPOR1 ADIPOR2 ADRM1 AFAP1 AGPAT1 AHCTF1 AHSP AIF1 AIG1 AKAP19 AKIRIN1 AKIRIN2 AKR7A2 ALDOA ALKBH7 ALOX12 ALOX5AP AMD1 AMFR ANAPC11 ANAPC16 ANAPC5 ANKRD12 ANKRD28 ANKRD36C ANKRD9 ANO6 ANP32A ANP32B ANP32E ANTXR2 ANXA1 ANXA11 ANXA3 ANXA7 AP1S2 AP2B1 AP2M1 AP2S1 APEX1 APLP2 APOC1 APP APRT AQP10 ARF1 ARF3 ARF4 ARF5 ARG2 ARGLU1 ARHGAP18 ARHGAP21 ARHGAP45 ARHGAP6 ARHGDIB ARHGEF12 ARID1B ARID4B ARL2 ARL6IP1 ARL6IP4 ARL6IP5 ARL8B ARLN ARMC8 ARMCX3 ARMCX6 ARMH1 ARPC1B ARPC2 ARPC3 ARPC4 ARPC5 ARPP19 ARRB1 ASAH1 ASAP1 ASAP2 ASB8 ATE1 ATF4 ATL1 ATOSB ATP2A3 ATP2C1 ATP5F1A ATP5F1B ATP5F1C ATP5F1D ATP5F1E ATP5IF1 ATP5MC1 ATP5MC2 ATP5MC3 ATP5ME ATP5MF ATP5MG ATP5MJ ATP5MK ATP5PB ATP5PD ATP5PF ATP5PO ATP6AP1 ATP6AP2 ATP6V0B ATP6V0D1 ATP6V0E1 ATP6V1B2 ATP6V1E1 ATP6V1F ATP6V1G1 ATP9A ATRX AZU1 B2M BAD BANF1 BANK1 BASP1 BAZ1A BBC3 BBLN BCAP29 BCAP31 BCL2L1 BCLAF1 BCR BEND2 BET1 BEX3 BEX4 BICD2 BIN2 BLOC1S1 BLOC1S6 BLVRB BMP2K BMP6 BNIP2 BNIP3 BNIP3L BOD1L1 BORCS6 BPI BPTF BRD3 BRD7 BRK1 BROX BSG BST2 BTF3 BTG1 BTK BTN3A2 BZW2 C12orf75 C12orf76 C19orf33 C19orf53 C1GALT1 C1QBP C1orf198 C21orf58 C6orf62 C9orf78 CA2 CAB39 CACYBP CALD1 CALM1 CALM2 CALM3 CALR CAMLG CAMTA1 CANX CAP1 CAPN1 CAPN2 CAPNS1 CAPZA1 CAPZA2 CAPZB CARD16 CARD19 CASP3 CASP4 CAST CAT CAV2 CAVIN2 CBL CCDC71L CCDC85B CCDC88A CCDC88C CCDC92 CCL5 CCM2 CCND3 CCNG1 CCNI CCNL1 CCNY CCPG1 CCS CCT2 CCT3 CCT4 CCT5 CCT6A CCT7 CCT8 CD151 CD164 CD226 CD24 CD36 CD37 CD47 CD55 CD63 CD68 CD74 CD81 CD82 CD84 CD9 CD99 CDC14B CDC37 CDC42 CDC42SE2 CDIP1 CDK2AP1 CDK4 CDK5RAP2 CDK6 CDKN1A CDKN2D CDV3 CDYL CELF2 CENPT CEP44 CERS2 CFDP1 CFL1 CFLAR CGGBP1 CGRRF1 CHCHD2 CHD4 CHD9 CHLSN CHMP2A CHMP3 CHMP6 CLCN3 CLDN5 CLEC11A CLEC1B CLEC2L CLIC1 CLIC4 CLINT1 CLIP1 CLNS1A CLTA CLU CMAS CMC2 CMIP CMPK1 CMTM5 CMTM6 CNBP CNN2 CNOT6L CNOT7 CNPY2 CNPY3 CNRIP1 CNST COMMD6 COMMD7 COMT COPS9 CORO1A CORO1C COTL1 COX17 COX4I1 COX5A COX5B COX6B1 COX6C COX7A2 COX7A2L COX7B COX7C COX8A COXFA4 CPEB4 CPNE5 CRBN CREG1 CRYL1 CSDE1 CSF3R CSK CSNK1A1 CSNK2A1 CSNK2B CST3 CST7 CTDNEP1 CTDSP1 CTDSP2 CTDSPL CTNNAL1 CTNNB1 CTNNBL1 CTNS CTR9 CTSA CTSC CTSD CTSG CTSW CTTN CUTA CUX1 CXCL5 CYB5R1 CYB5R3 CYBA CYCS CYREN CYTL1 DAAM1 DAB2 DAD1 DAP DAPP1 DAZAP1 DBI DBN1 DBNL DCK DCP2 DCTN2 DCUN1D1 DDOST DDT DDX17 DDX18 DDX21 DDX24 DDX3X DDX46 DDX5 DDX52 DEFA3 DEFA4 DEK DENND10 DENND2C DERA DGKD DHRS3 DIAPH1 DKC1 DMAC2L DMTN DNAJA1 DNAJA2 DNAJB2 DNAJB6 DNAJC15 DNAJC4 DNAJC7 DNAJC8 DNAJC9 DNM1L DNM3 DNMT1 DNPH1 DOK1 DOK2 DPP7 DR1 DRAP1 DSE DSTN DUSP22 DUT DYNLL1 DYNLL2 DYNLRB1 E2F3 EBPL ECE1 ECH1 EDF1 EEF1A1 EEF1B2 EEF1D EEF2 EGF EGFL7 EGLN3 EHD1 EHD3 EID1 EIF1 EIF1AX EIF1AY EIF1B EIF2AK1 EIF2S2 EIF2S3 EIF3A EIF3B EIF3D EIF3E EIF3F EIF3G EIF3H EIF3I EIF3J EIF3K EIF3L EIF3M EIF4A1 EIF4A2 EIF4B EIF4E EIF4EBP1 EIF4G2 EIF4G3 EIF5 EIF5A EIF5B EIF6 ELANE ELF1 ELK3 ELOB ELOVL7 EMC3 EMD EMP3 ENDOD1 ENKUR ENO1 ENSA ENY2 EPB41 EPOR EPS15 ERBIN EREG ERGIC3 ERH ERICH1 ERP29 ERV3-1 ESAM ESD ETFA ETFB ETV6 EVA1B EVL F11R F13A1 F2R F2RL3 FABP5 FAH FAM110A FAM133B FAM177A1 FAM32A FAM89B FASTKD5 FAU FAXDC2 FBL FBRS FBXO7 FBXW5 FCER1A FCER1G FCGR2A FDPS FERMT3 FGFR1OP2 FHL1 FKBP1A FKBP1B FKBP4 FKBP8 FLI1 FLII FLNA FLOT1 FNBP1L FNTB FOXP1 FRG1 FRMD3 FRMD4B FSTL1 FTH1 FTL FUNDC2 FURIN FUS FXR1 FXYD5 FYB1 FYN G3BP2 G6PD GABARAP GABARAPL2 GADD45A GADD45GIP1 GALNT1 GAPDH GAS2L1 GATA1 GATA2 GATAD2A GCA GCLM GDE1 GDI2 GET1 GET3 GFI1B GGCT GK GLA GLRX5 GLUL GMFG GMPR GNA13 GNA15 GNAI2 GNAQ GNAS GNAZ GNB1 GNB2 GNB5 GNG11 GNL3 GNLY GOLGA2 GP1BA GP6 GP9 GPBP1 GPD2 GPR108 GPSM3 GPX4 GRAP2 GRB2 GRHL1 GRK2 GRK5 GRK6 GSAP GSN GSPT1 GSTO1 GSTP1 GTF2A2 GTF2B GTF2I GTF3A GTF3C6 GTPBP2 GUCY1A1 GUCY1B1 GUK1 GUSB GYPC H1-0 H1-10 H1-2 H2AC11 H2AC6 H2AC8 H2AJ H2AZ1 H2AZ2 H2BC11 H2BC21 H2BC5 H3-3A H3-3B H3C10 H4C3 H4C8 HACD4 HADHA HBA1 HBA2 HBB HBD HBG2 HBP1 HBQ1 HCST HDAC2 HDAC5 HDC HDGF HEBP1 HECTD1 HEMGN HERC2 HEXIM1 HEXIM2 HGD HHEX HIGD1A HIGD2A HINT1 HIPK1 HIPK2 HIPK3 HK1 HLA-A HLA-B HLA-C HLA-DPA1 HLA-DPB1 HLA-DRA HLA-DRB1 HLA-E HLA-F HMG20B HMGA1 HMGB1 HMGB2 HMGN1 HMGN2 HMGN3 HNRNPA0 HNRNPA1 HNRNPA1L3 HNRNPA2B1 HNRNPA3 HNRNPAB HNRNPC HNRNPD HNRNPDL HNRNPF HNRNPH1 HNRNPH3 HNRNPK HNRNPL HNRNPM HNRNPR HNRNPU HOMER2 HOOK3 HP1BP3 HPCAL1 HPRT1 HPSE HSBP1 HSD17B11 HSD17B12 HSP90AA1 HSP90AB1 HSP90B1 HSPA5 HSPA8 HSPA9 HSPB1 HSPD1 HSPE1 HTATIP2 HYI ICAM2 ICAM3 IDH2 IER2 IFI27L2 IFITM3 IFNGR1 IFRD1 IGF2BP2 IGF2BP3 IGFBP2 IGFBP7 IGLL1 IKBKG IKZF1 IL1B IL6ST ILF2 ILF3 ILK IMPDH2 INAFM2 INF2 ING4 INKA1 INPP5A INSIG1 IQGAP2 IRF2 IRF2BP2 ISCA1 ISCU ITFG1 ITGA2B ITGA4 ITGB1 ITGB3 ITGB5 ITM2A ITM2B ITPRID2 JAK1 JAK2 JAM3 JARID2 JPT1 JUND KALRN KANSL1 KAT6A KCMF1 KCNK6 KCTD20 KHDRBS1 KIAA0513 KIF2A KIF5B KIFAP3 KIFC3 KLF1 KLF3 KLF6 KLF9 KLHL35 KLHL5 KLHL6 KMT2C KMT2E KPNB1 KRTCAP2 KTN1 LAMP1 LAMTOR1 LAMTOR5 LANCL3 LAPTM4A LAPTM4B LAPTM5 LARS1 LASP1 LAT LBR LCN2 LCOR LCP1 LDHA LDHB LDLRAP1 LEFTY1 LEPROT LGALS1 LGALS12 LGALS8 LGALSL LIMD2 LIMS1 LIPA LMNA LMO2 LMO4 LPIN2 LPP LRBA LRP10 LRP12 LRPPRC LRRC75A LRRC8B LRRFIP1 LRRFIP2 LSM1 LSM12 LSM14A LSM2 LSM3 LSM4 LSM5 LSM7 LSM8 LSP1 LST1 LTAP1 LTBP1 LTF LUC7L2 LUC7L3 LY6E LY6G6F LYL1 LYN LYPLAL1 LYZ MACF1 MACIR MACROH2A1 MADD MAF1 MAFG MAGED2 MAN1A1 MAP1A MAP1LC3B MAP2K2 MAP2K3 MAP3K5 MAP3K7CL MAP4K2 MAP4K4 MAP4K5 MAPK1 MAPK14 MAPK6 MAPKAPK2 MAPRE1 MAPRE2 MARCHF2 MARCHF6 MARCKSL1 MARK3 MAST4 MAT2A MAVS MAX MBNL1 MBP MBTD1 MCEMP1 MCM3 MCM7 MCTP1 MCUR1 MDH1 MDH2 MDM4 MEA1 MED16 MEF2C MEIS1 MEPCE METAP2 METTL22 METTL26 METTL9 MFAP3L MFF MFN2 MFNG MFSD1 MFSD2B MGAT4B MGLL MGST1 MGST2 MICOS10 MICOS13 MICU1 MIF MIF4GD MIGA2 MINDY1 MINK1 MIS18BP1 MISP3 MITF MKRN1 MLEC MLH3 MLLT3 MLXIP MMD MMP24OS MMRN1 MNDA MOB1A MOB1B MOB2 MOB3C MORF4L1 MPC2 MPHOSPH8 MPIG6B MPO MPP1 MPST MRFAP1 MRPL18 MRPL20 MRPL51 MRPL52 MRPL57 MRPS21 MRPS34 MSANTD3 MSN MT-ATP8 MT-CO1 MT-CO2 MT-CO3 MT-CYB MT-ND1 MT-ND2 MT-ND3 MT-ND4 MT-ND4L MT-ND5 MT-ND6 MT1X MT2A MTDH MTERF4 MTFR1L MTHFD2L MTMR12 MTPN MTRF1L MTSS1 MTURN MXD1 MYB MYC MYCT1 MYEOV MYH9 MYL12A MYL12B MYL6 MYL9 MYLK MYZAP MZT2A MZT2B N4BP2L1 N4BP2L2 NAA10 NAA38 NACA NAP1L1 NAP1L4 NAPA NASP NCF4 NCK2 NCKAP1 NCOA1 NCOA4 NCOA7 NCOR1 NDFIP1 NDUFA11 NDUFA12 NDUFA13 NDUFA2 NDUFA3 NDUFA5 NDUFA6 NDUFAB1 NDUFAF3 NDUFB1 NDUFB10 NDUFB11 NDUFB2 NDUFB4 NDUFB5 NDUFB6 NDUFB7 NDUFB8 NDUFB9 NDUFC1 NDUFC2 NDUFS2 NDUFS5 NDUFS6 NDUFS8 NDUFV2 NEDD8 NENF NEXN NFAT5 NFE2 NFE2L2 NHERF1 NHP2 NIN NINJ1 NKG7 NKTR NLK NME1 NME4 NMI NOL7 NONO NOP10 NOP53 NOP56 NOP58 NPM1 NPTN NRBP1 NRDC NRGN NSA2 NSD3 NSMCE3 NT5C3A NT5M NUCB1 NUCB2 NUCKS1 NUCLEOLIN NUDC NUDT4 NUTF2 OAZ1 OCIAD1 ODC1 OLA1 ORAI1 ORAI2 OSBPL8 OST4 OSTC OSTF1 OTUD5 P2RX1 P2RY1 P4HB PA2G4 PABPC1 PABPC4 PABPN1 PACS1 PACSIN2 PADI4 PAFAH1B1 PAICS PAIP2 PAK2 PARD3 PARK7 PARP1 PARVB PBX1 PCBP1 PCBP2 PCGF5 PCLAF PCM1 PCMT1 PCMTD1 PCNA PCNP PCP2 PCSK6 PDCD10 PDCD4 PDCD5 PDCD6 PDE4D PDE5A PDGFA PDGFC PDGFRA PDIA3 PDIA6 PDK1 PDLIM1 PDLIM7 PDZD8 PDZK1IP1 PEAR1 PEBP1 PECAM1 PEDS1 PET100 PF4 PF4V1 PFDN5 PFN1 PGAM1 PGD PGK1 PGLS PGRMC1 PHB1 PHB2 PHF14 PHF20L1 PHIP PHKB PHKG1 PHTF2 PIK3CB PIM1 PIP4K2A PIP4P2 PITHD1 PITPNM2 PKIG PKM PLA2G12A PLAC8 PLEK PLEKHO1 PLIN3 PLOD2 PLXDC2 PNISR PNKD PNMA1 PNN PNP PNRC1 POLR1D POLR2E POLR2G POLR2I POLR2L PPA1 PPBP PPDPF PPIA PPIB PPIF PPIG PPM1A PPM1G PPP1CC PPP1R12A PPP1R14A PPP1R14B PPP1R15A PPP1R18 PPP2CB PPP2R5A PPP3CA PPP3R1 PPP4R3B PPP6R1 PRDX1 PRDX2 PRDX5 PRDX6 PRELID1 PRKACB PRKAR1A PRKAR1B PRKAR2B PRKCB PRKCD PRKDC PRMT1 PRMT2 PROS1 PROSER2 PRP4K PRPF38B PRPF40A PRR13 PRR7 PRRC2C PRSS57 PRTFDC1 PRTN3 PRUNE1 PSAP PSIP1 PSMA1 PSMA2 PSMA3 PSMA4 PSMA5 PSMA7 PSMB1 PSMB2 PSMB3 PSMB4 PSMB6 PSMB7 PSMB8 PSMC1 PSMC3 PSMC5 PSMD11 PSMD2 PSMD4 PSMD7 PSMD8 PSME1 PSME2 PSTPIP2 PTCRA PTEN PTGES3 PTGIR PTGS1 PTK2 PTMS PTP4A2 PTPN1 PTPN12 PTPN18 PTPRA PTPRC PTPRJ PTTG1IP PVALB PYCARD PYCR2 PYGB PYGL PYURF QKI R3HDM4 RAB10 RAB11A RAB11B RAB13 RAB14 RAB1A RAB1B RAB27B RAB31 RAB32 RAB37 RAB4A RAB5C RAB6B RAB7A RAB8A RABAC1 RABGAP1L RAC1 RAC2 RACK1 RAD23B RALB RALY RAN RANBP1 RAP1A RAP1B RAP2B RASA3 RASGRP2 RBBP4 RBBP6 RBBP7 RBIS RBM17 RBM25 RBM3 RBM38 RBM39 RBM6 RBM8A RBMX RBX1 RCOR3 RDH11 RDX RETN RGCC RGS10 RGS18 RGS3 RGS6 RHEB RHOA RHOBTB1 RHOC RHOF RHOG RIF1 RILP RILPL2 RIOK3 RIPOR2 RIT1 RMND5A RNASEH2B RNASEH2C RNASET2 RNF10 RNF11 RNF130 RNF24 RNH1 RNPEPL1 RNPS1 RO60 ROCK1 ROCK2 ROMO1 RPA1 RPL10 RPL10A RPL11 RPL12 RPL13 RPL13A RPL14 RPL15 RPL17 RPL18 RPL18A RPL19 RPL21 RPL22 RPL22L1 RPL23 RPL23A RPL24 RPL26 RPL27 RPL27A RPL28 RPL29 RPL3 RPL30 RPL31 RPL32 RPL34 RPL35 RPL35A RPL36 RPL36A RPL36AL RPL37 RPL37A RPL38 RPL39 RPL4 RPL41 RPL5 RPL6 RPL7 RPL7A RPL7L1 RPL8 RPL9 RPLP0 RPLP1 RPLP2 RPN2 RPS10 RPS11 RPS12 RPS13 RPS14 RPS15 RPS15A RPS16 RPS17 RPS18 RPS19 RPS19BP1 RPS2 RPS20 RPS21 RPS23 RPS24 RPS25 RPS26 RPS27 RPS27A RPS28 RPS29 RPS3 RPS3A RPS4X RPS4Y1 RPS5 RPS6 RPS7 RPS8 RPS9 RPSA RRAS RSL1D1 RSL24D1 RSRC2 RSRP1 RSU1 RTF1 RTF2 RTN2 RTN3 RTN4 RTRAF RUFY1 RWDD1 RYBP S100A11 S100A12 S100A4 S100A6 S100A8 S100A9 SAMD14 SAP18 SARAF SAT1 SAV1 SAXO6 SCAF11 SCAMP2 SCAND1 SCFD2 SCGB1C2 SCN1B SCP2 SCYL2 SDHA SEC11A SEC14L1 SEC61B SEC61G SEC62 SECISBP2 SELENOF SELENOH SELENOT SELP SEM1 SEMA4D SEPTIN11 SEPTIN6 SEPTIN7 SERBP1 SERF2 SERINC3 SERP1 SERPINB6 SERPINE2 SET SF1 SF3B1 SF3B2 SF3B5 SF3B6 SFPQ SH3BGRL SH3BGRL2 SH3BGRL3 SH3BP5 SH3GLB1 SHOC2 SIAH2 SIRT2 SKAP2 SKP1 SLA2 SLBP SLC10A3 SLC25A3 SLC25A37 SLC25A39 SLC25A5 SLC25A6 SLC2A3 SLC35D2 SLC35E1 SLC37A1 SLC38A2 SLC39A3 SLC40A1 SLC44A1 SLC44A2 SLC50A1 SLFN14 SLIRP SLMAP SMAD2 SMARCA2 SMARCC1 SMCHD1 SMDT1 SMIM10L1 SMIM3 SMIM5 SMOX SMPD1 SMS SNAP23 SNAP29 SNCA SND1 SNN SNRNP70 SNRPB SNRPB2 SNRPC SNRPD1 SNRPD2 SNRPD3 SNRPE SNRPF SNRPG SNRPN SNU13 SNW1 SNX3 SNX6 SNX9 SOD1 SOD2 SON SORT1 SOX4 SPARC SPCS1 SPCS2 SPHK1 SPINT2 SPN SPNS1 SPOCD1 SPPL3 SPX SQSTM1 SRC SRGN SRI SRM SRP72 SRP9 SRPK1 SRRM1 SRRM2 SRSF10 SRSF11 SRSF2 SRSF3 SRSF4 SRSF5 SRSF6 SRSF7 SRSF8 SRSF9 SSB SSBP1 SSBP2 SSBP3 SSR2 SSR3 SSR4 SSX2IP ST13 ST3GAL4 STAG2 STARD3NL STAT3 STAU1 STIM1 STK17A STK24 STK4 STK40 STMN1 STMP1 STOM STOML2 STON2 STRAP STRN4 STUB1 STX11 STX7 STXBP2 STXBP3 SUMF2 SUMO1 SUMO3 SUPT16H SUPT4H1 SUSD1 SUSD3 SVIP SWI5 SYF2 SYMPK SYNC SYNCRIP SYNM SYPL1 SYTL4 SZRD1 TACC1 TACC3 TADA3 TAF10 TAF1D TAF7 TAGLN2 TAL1 TALDO1 TANGO2 TAOK3 TAX1BP1 TAX1BP3 TBC1D15 TBC1D20 TBCA TBCB TBL1XR1 TBPL1 TBXA2R TBXAS1 TC2N TCEAL8 TCEAL9 TCF25 TCP1 TDRP TENT5A TENT5C TERF2IP TFDP2 TFPI TFRC TGFB1 TGFB1I1 TGOLN2 THAP11 THBS1 THOC2 THOC7 THRAP3 TIMM13 TIMM8B TIMP1 TKT TLK1 TLN1 TM2D2 TM6SF1 TM7SF3 TMBIM1 TMBIM4 TMBIM6 TMCC2 TMED2 TMED9 TMEM120B TMEM123 TMEM140 TMEM14B TMEM14C TMEM158 TMEM165 TMEM167A TMEM219 TMEM258 TMEM40 TMEM50A TMEM59 TMEM64 TMEM91 TMOD3 TMSB10 TMSB4X TNFAIP8 TNFSF4 TNIK TNNC2 TNRC6B TOLLIP TOMM20 TOMM22 TOMM7 TOP1 TPM1 TPM3 TPM4 TPP1 TPP2 TPR TPST2 TPT1 TRA2A TRA2B TRAM1 TRAPPC1 TRAPPC2 TRAPPC3L TREML1 TRIM13 TRIM28 TRIM58 TRIR TRMT112 TSC22D1 TSC22D3 TSC22D4 TSPAN13 TSPAN18 TSPAN2 TSPAN32 TSPAN33 TSPAN9 TSPO TST TSTD1 TTC3 TTC33 TTC7B TTLL7 TTYH3 TUBA1A TUBA1B TUBA1C TUBA4A TUBB TUBB1 TUBB4B TUFM TWF2 TXN TXNL4A TXNL4B TXNRD1 TYMP TYMS TZMP1 U2SURP UBA2 UBA52 UBA7 UBAC1 UBAC2 UBALD2 UBC UBE2B UBE2D2 UBE2D3 UBE2E3 UBE2F UBE2H UBE2I UBE2J1 UBE2K UBE2L3 UBE2Q1 UBE2R2 UBL4A UBL5 UBN1 UBXN1 UBXN11 UBXN2A UBXN4 UBXN6 UCP2 UFC1 UFD1 UGP2 UIMC1 UNC13D UPF2 UPF3A UQCR10 UQCR11 UQCRB UQCRC2 UQCRFS1 UQCRH UQCRQ UROD USF2 USP12 USP15 USP33 USP47 UXS1 UXT VAMP7 VAMP8 VAPA VAPB VASP VCF1 VCL VDAC1 VDAC2 VDAC3 VEPH1 VGLL4 VIL1 VIM VKORC1 VKORC1L1 VPS26A VPS28 VPS35 VPS37B VSIR VTI1B WASF2 WBP2 WDR1 WDR13 WDR26 WDR43 WDR44 WDR83OS WHAMM WIPF1 WIPI1 WNK1 WRNIP1 WSB1 XBP1 XK XPNPEP1 XPO7 XRCC5 XRCC6 XRN2 YBX1 YBX3 YIF1B YIPF3 YPEL3 YPEL5 YWHAB YWHAE YWHAH YWHAQ YWHAZ YY1 ZC3H15 ZC3H7A ZCCHC17 ZEB2 ZFAND2B ZFAND3 ZFAND5 ZFAND6 ZFP36L2 ZFYVE21 ZMAT2 ZMYND8 ZNF185 ZNF207 ZNF22 ZNF24 ZNF438 ZNF706 ZNF778 ZNHIT1 ZRANB2 ZYX
